Source: Rummagene, which extracts columns of genes from supplementary tables. Genes are given as human symbols even where the study used another organism, and not in the table's order.

Genes (8): BCL2 FGF1 GLI1 IGFBP7 NES NR2F2 PLXDC1 SPP1
Column: 42003_2023_5561_MOESM6_ESM.xlsx-Supplementary_Fig_7d-Unnamed_48; 42003_2023_5561_MOESM6_ESM.xlsx-Supplementary_Fig_7e-Unnamed_49; 42003_2023_5561_MOESM6_ESM.xlsx-Supplementary_Fig_7f-Unnamed_49
Caption: Source Data File 2

Genes (8): BCL2 FGF1 GLI1 IGFBP7 NES PLXDC1 SPP1 TBCE
Column: 42003_2023_5561_MOESM5_ESM.xlsx-Figure_4d-KNS
Caption: Source Data File 1

Paper: PMC10703807
